Gene lists read by software from the paper's tables and supplementary files (Rummagene). Names were converted to human gene symbols, whatever the organism studied; row order is not kept.

Genes (369): LTBP3, NR1H3, GHRH, IL17RA, GOT1, CREB3L3, RORC, LPP, AIFM2, CXCR2, PTPRB, NR3C2, MPO, NLRP3, NBN, CRISPLD2, HNF4A, TGFB2, APEH, CNPY2, PFKL, FAM20C, APBB1IP, EPB41L5, FBXW5, SLC4A1, COL16A1, GMPR, SSTR5, IKZF2, PIEZO1, MYH9, GPR137B, PRPSAP1, TRIM10, GP1BB, ACACB, SLC30A10, FNIP1, SNX8, SHBG, CD36, AMPD3, TTC7A, TNS2, MLXIPL, SP7, NPHS1, G6PC1, ACO1, SPHK1, RPTOR, CDH9, IRF8, NPC1, GALNT5, CYP2R1, GPT, DENND2C, PDE3A, HOXA9, IHH, CASR, TNFRSF17, PDE5A, ANGPTL2, CSF3R, SERPINA1, CXCL6, HTRA1, TMEM131L, LIMS1, TFR2, CADM1, KALRN, C8B, HAMP, DGAT2, FERMT3, ADAMTS1, GCK, ALB, APOC3, PROX1, HBM, ADGRF3, CCN1, PFKM, MPL, GHSR, SLC2A9, CGNL1, ALOX15, NPRL3, FBN2, EPX, ANKH, LCAT, ABCB11, GGT1, CARD9, CCR3, HERC1, SELENON, AXL, ZBTB20, E2F8, UGGT2, GTF2E2, ZFAT, GLI3, VWF, PCK1, PKHD1, CXCL12, NHERF2, OR4X1, FGF19, ATP6V1G1, PLG, PLA2G12A, COL4A4, MED17, SLC25A30, TYK2, APOB, BLVRB, SUSD1, ITGA2B, DAAM2, PKLR, TNFRSF13B, LIPC, KLF15, COL11A2, NPR3, SPP2, EGLN2, DNAJA4, PLTP, TMEM174, BTG2, GEM, RBM47, FLG, EIF6, SPDL1, LEPR, GSE1, ANGPTL3, NCAN, OBSCN, SLC34A3, GP1BA, SIGLEC1, GCNT1, PAPPA, MFSD2B, CD109, PLIN1, MSR1, RASAL3, E2F4, PELO, SPSB3, PLXNA1, TADA1, RRS1, SLC47A1, JAK1, GPLD1, STAB2, HAPLN3, DNASE1L2, FAM117A, RAD17, CAD, ABCA1, TNFRSF11A, MICAL1, CSF2RB, LRRC8A, SH2B3, FAM111A, SYNJ2, APOA1, RIOK3, POR, NHERF1, SH3TC1, DBH, INSC, C2CD4A, KLF1, SYTL3, PLD1, MAP3K20, SLC12A1, SVEP1, RPL5, NR1H4, GYG1, LY75-CD302, SLC22A2, CEBPE, TUBB1, GP9, ENPP1, HGS, IGFBP3, AFF1, BCL2L1, RYR1, OSGIN1, CCT5, SLFN14, SPTA1, ANGPTL4, NPHP3, ANTXR1, COL2A1, SYNE2, NPR1, ETV6, SLC22A12, VCAN, SCARB1, ANO5, STK38, LIPG, CKM, STC2, PPARA, NLRC3, CNNM1, SCMH1, ARHGEF16, HNF1A, CLDN10, ADCY7, ABHD14A-ACY1, VSIR, PAM, SLC22A7, RHOF, DOCK8, ASGR1, EPO, PCNX3, CRP, CCM2L, CLPX, TUBA8, GFI1B, PCSK9, APOLD1, ARHGAP25, MC4R, PFN1, RC3H1, LRP10, PKD1, CLEC3A, GREM2, SLC6A19, S1PR2, TENT5A, PCNA, EPB42, FCGRT, TNFRSF10B, TSC22D4, CA1, LRRC58, CKAP2L, B4GALNT3, ATG4C, LRP2, HAL, SEC23B, NPR2, LPL, SLC2A2, OSMR, A1CF, IFRD2, LDLR, IQGAP2, NFIC, BIN2, PEAR1, THPO, ABCA3, CCR2, ZNF800, GPR151, GATA5, ADAMTSL4, LOXL2, SLC9A5, ABCG2, ZNF440, ALDOB, CHEK2, ALDH16A1, TF, IGFALS, SCUBE3, ALPL, ITGB2, RNF186, CLEC11A, DAP, PTPRH, SOS1, SHKBP1, GJA8, CETP, APOA5, TENT5C, GATM, NAGS, CST3, PLVAP, ADAMTS17, HBB, ANK1, SEMA4G, ELOVL7, RTTN, CCDC124, DISP1, G6PC2, JAK2, RNF103, FIBIN, FGB, SAMD4A, MTTP, GYPA, FGFR3, ANGPTL8, PHC3, INSR, PDZK1, PDE3B, PLEK, EXOC3L4, LPA, CUBN, HGFAC, GIPR, ADAMTS6, RBL1, RIN3, PCSK6, NKX2-3, ARHGAP9, TBX5, NR1I2, CACNA1D, RHAG, ARHGEF28, CHTF18, TFAP4, NOTCH2, CAVIN2, BORA, MITF
Column: NIHMS1709729-supplement-Supplementary_Tables_1-15.xlsx-Table_3-Unnamed_13
Caption: achieved imputation accuracy (R2) > 0.5 for rare variants down to MAF~0.00005 (Fig. 1a,b, **Supplementary Table 1**)

Genes (146): TYK2, TNFRSF13B, DENND2C, ARHGAP9, TRIM10, THPO, DNAJA4, SUSD1, NLRC3, KALRN, CCDC124, ARHGAP25, RHOF, FGB, NBN, RIN3, GMPR, SLC4A1, ACO1, PLD1, PLVAP, BTG2, HAMP, VCAN, S1PR2, PFN1, BORA, MICAL1, MPL, TUBB1, GP9, NHERF2, APOC3, HOXA9, TTC7A, MFSD2B, SLFN14, NHERF1, CXCR2, TFR2, CKAP2L, VSIR, RASAL3, TUBA8, CSF2RB, RBL1, ALOX15, GFI1B, DOCK8, GCNT1, GREM2, PIEZO1, ITGB2, OSMR, RIOK3, CSF3R, EPX, MPO, GP1BA, E2F4, ANTXR1, CCT5, IFRD2, HBM, HBB, TMEM131L, ANK1, CAVIN2, BIN2, PLG, MAP3K20, EGLN2, SH2B3, APEH, PLEK, VWF, RORC, ELOVL7, CAD, TFAP4, MARCHF8, NCAN, TSC22D4, SPTA1, CXCL6, RHAG, CLPX, SHKBP1, SNX8, IL17RA, MED17, TADA1, CHTF18, BCL2L1, KLF1, EPB42, IKZF2, FAM117A, LY75-CD302, RAD17, CEBPE, DNASE1L2, AFF1, PCNX3, ATP6V1G1, NPRL3, PEAR1, NKX2-3, EPO, NPC1, EXOC3L4, GSE1, SVEP1, CHEK2, CCR2, STK38, PTPRH, CXCL12, APOA5, LIMS1, EIF6, APBB1IP, IQGAP2, GP1BB, PTPRB, SEC23B, PELO, RTTN, RC3H1, IRF8, CCR3, AMPD3, TENT5C, GYPA, BLVRB, E2F8, JAK2, FCGRT, PKLR, SPHK1, TF, CA1, ETV6, ITGA2B, FERMT3, PDE3B
Column: NIHMS1709729-supplement-Supplementary_Tables_1-15.xlsx-Table_5-Unnamed_13
Caption: achieved imputation accuracy (R2) > 0.5 for rare variants down to MAF~0.00005 (Fig. 1a,b, **Supplementary Table 1**)

Genes (51): ANGPTL2, PDE3B, LRRC8A, ZFAT, GHRH, SELENON, LRRC58, DISP1, ADAMTS17, TNS2, ADAMTSL4, LRP10, CLEC11A, CRISPLD2, ADAMTS6, DAP, FIBIN, HAPLN3, FBN2, LPP, CLEC3A, GLI3, NPR3, IHH, PAM, HERC1, SCMH1, SCUBE3, HTRA1, COL2A1, PAPPA, PIEZO1, PHC3, COL11A2, SPSB3, PCNA, PDE5A, COL16A1, APOLD1, POR, RPL5, FGFR3, NPR2, SAMD4A, STC2, ADCY7, FAM111A, CNPY2, GYG1, LTBP3, LOXL2
Column: NIHMS1709729-supplement-Supplementary_Tables_1-15.xlsx-Table_6-Unnamed_12
Caption: achieved imputation accuracy (R2) > 0.5 for rare variants down to MAF~0.00005 (Fig. 1a,b, **Supplementary Table 1**)

Genes (66): RPL5, LRP10, LDLR, GPR137B, LPP, ANGPTL3, ADAMTS6, NPR3, ACACB, ABCA1, POR, ANGPTL8, AIFM2, GEM, PLIN1, ZFAT, COL16A1, TBX5, PDE3A, SCMH1, GTF2E2, INSR, APOA5, NR3C2, ADCY7, NFIC, STC2, FGFR3, LOXL2, APOC3, PDE5A, LPL, SELENON, PDE3B, CLEC11A, PLA2G12A, LIPC, SPSB3, SCARB1, DBH, LRRC8A, PIEZO1, FAM111A, ADAMTSL4, FGB, FBN2, APOLD1, FIBIN, APOB, GYG1, CLEC3A, ADAMTS17, LIPG, IHH, PHC3, PAM, DAP, A1CF, SLC25A30, DISP1, NR1H3, AXL, APOA1, SNX8, GLI3, PCSK9
Column: NIHMS1709729-supplement-Supplementary_Tables_1-15.xlsx-Table_7-Unnamed_2
Caption: achieved imputation accuracy (R2) > 0.5 for rare variants down to MAF~0.00005 (Fig. 1a,b, **Supplementary Table 1**)

Genes (12): FGB, APOC3, GMPR, TFR2, ACACB, A1CF, CHEK2, PDE3B, TNFRSF13B, PIEZO1, SNX8, APOB
Column: NIHMS1709729-supplement-Supplementary_Tables_1-15.xlsx-Table_9-Supplementary_Table_9_Top_most_pleiotropic_genes
Caption: achieved imputation accuracy (R2) > 0.5 for rare variants down to MAF~0.00005 (Fig. 1a,b, **Supplementary Table 1**)

Genes (11): PAPPA, COL2A1, LRRC58, PCNA, NPR3, NPR2, SCUBE3, GHRH, HERC1, CNPY2, MC4R
Column: NIHMS1709729-supplement-Supplementary_Tables_1-15.xlsx-Table_10-Unnamed_3
Caption: achieved imputation accuracy (R2) > 0.5 for rare variants down to MAF~0.00005 (Fig. 1a,b, **Supplementary Table 1**)

Genes (12): TUBB1, ANKH, COL4A4, HNF4A, SLC34A3, SLC47A1, SLC22A2, APOB, ALDH16A1, HBB, ABCG2, LDLR
Column: NIHMS1709729-supplement-Supplementary_Tables_1-15.xlsx-Table_12-Unnamed_2
Caption: achieved imputation accuracy (R2) > 0.5 for rare variants down to MAF~0.00005 (Fig. 1a,b, **Supplementary Table 1**)

Genes (754): ZDHHC4, GPT, TXLNA, EDEM1, TMEM236, UGT1A1, HTRA1, NHERF4, CRISPLD2, CCN1, ATAT1, PLG, TRAFD1, SLC35G6, ANGPTL4, FBXL12, OSGIN1, ITGA2B, CACFD1, SLC26A11, PI16, INSRR, FARSA, ALS2CL, GRB7, CISH, MICOS10-NBL1, GUCY2D, GREM2, VEGFC, TAF5, GP1BB, KIFBP, TAP2, FXR2, SZT2, HAMP, R3HDM4, PGBD1, SPDL1, SYPL2, ETV6, LPL, LRRC8A, PRPSAP1, CCND3, PIGT, PAX4, FBXL19, SCMH1, RNF213, EIF6, NEK9, TTLL6, TCAP, NOSTRIN, IL7, GNL1, WDR6, CD244, CLEC3A, RNF217, CCR2, HSD17B2, QPCTL, CERS6, GHRHR, MPL, TXNIP, ENPP1, LDLR, CLASRP, CLEC11A, PLIN1, BTNL2, HR, ALDH16A1, FUT2, NAGS, ABCA7, MTMR11, CCDC71L, UGT1A4, NFAT5, KCNK16, IFRD2, POR, UBQLN4, PIM1, SERPINA1, CLC, CYP21A2, PLCD1, PFAS, TMEM102, FIBIN, SLBP, PTGIR, AEBP1, TFR2, TP53I13, ARHGAP1, ARPC1B, MFSD2B, GP1BA, PLEKHH2, OSMR, INSC, CASR, HLA-DPA1, GATM, HIGD1C, RPL26, UGT1A5, TERT, TMEM150B, RC3H1, ASGR1, RBM47, EXOC3L4, IL33, PDZK1, CXCL6, ZNF205, ATG16L1, HMCN1, GYG1, PKD1, BLVRB, FBXW5, TMEM170A, SIPA1, EPHA2, TLX1, SLC34A1, BORA, SMAD9, TM6SF2, GCKR, GTF2E2, PACSIN1, PLTP, HECTD4, CASP3, SLC2A9, ZNF831, CHAD, UGCG, GLI3, RIN3, CPT1A, TMPRSS6, CYP2R1, SIGIRR, JAK2, SLC47A1, ADAMTS6, TRIM58, ITSN2, LRP10, UNC13D, PTPRH, SERPINE2, CYP2A6, TPD52L3, DAGLB, IL5, PIWIL3, ABCC3, ELOVL3, ANXA9, CHEK2, REN, ERMAP, NR1H3, ARG1, STC2, APCS, PCSK7, POLR1G, EPOR, GCNT1, MXD3, NBL1, ANKH, THBD, UGT1A10, SLC22A11, ALB, NHERF1, MT3, TMEM120B, HLA-C, VASN, APBB1IP, GIGYF1, PIEZO1, SEMA4G, FLG, ATM, CYP2C18, ACAD10, FLNB, UGT1A3, HSD17B14, ABCB11, DDT, ASAP3, KALRN, PPIL2, MEPE, S1PR2, KCNA7, SNRNP25, ANO5, NLRX1, GBGT1, C2CD4A, CD36, APOA1, NEK7, AHSG, CCR3, CCPG1, MOG, GHSR, FCGRT, SLC33A1, RPTOR, ATR, RNFT1, INSR, KLHL25, KMT5A, PCBP4, CRBN, EPX, PAM, TYMP, SNX8, ABCG2, FBN2, PCSK9, MTDH, DOCK8, STAB1, FBXO17, SPSB3, SLC39A4, GFUS, TUT7, GRAMD2A, BATF, LCAT, KDM2B, SPECC1L, PCNX3, MYO9B, CYP1A2, ABCB4, ABTB1, RIPOR1, ACY1, GTF2H1, CIB4, TTC7A, KLHL20, AKR1C4, IL17RA, ARHGEF16, INPP1, EPB42, SYNJ2, CPPED1, P4HTM, MRGPRF, SLC17A4, NFASC, TRIM31, OR6Y1, SP7, CFAP251, SLC22A7, GFI1B, SLC12A1, PHAF1, AIFM2, ETV3L, ACKR2, NHERF2, DDR2, POLD1, LRP4, ABCA3, FER, IFIH1, ITGB2, PHC3, CLEC4G, NR0B2, NR1H4, WIPF2, HSPBP1, WDR1, ICAM1, P2RX7, SMPD2, PMM2, SLC25A2, PFKL, LIPC, TMC8, CA12, KLF1, INPP4B, LCN12, SLC25A47, SLC5A3, CREB3L3, CFAP92, ZNF229, FGD5, TBC1D23, TSLP, OBSCN, FPGS, JAK1, TMT1B, CYP2B6, IGFALS, ACE, CFAP65, CDCA4, TRIM38, NOTCH4, CMPK1, BTG2, ID1, CABIN1, FSCN2, RPL7A, TCIM, GOT1, CHPF2, FBXW8, HSCB, AHSP, ATRIP, CLPX, ALDH1L1, ABCC6, ABCG5, SLCO1B3, SPHK1, G6PC1, UGT2B15, BBX, PAPPA2, CAVIN2, ZSWIM1, CARMIL2, EIF2B2, ABCB6, PCDHGA8, AMOTL1, FGFR3, SLC12A7, SLC25A30, HLA-DQB2, CTSW, PLCD3, CIB3, IL1A, ARMH3, APOC3, LY75-CD302, GGT1, EYA2, LRP2, RHD, PSTPIP2, MITF, CYP19A1, RAB44, IGFBP3, FGF23, IFIT1, SLC30A8, ANGPTL3, PRRC2C, PKLR, RBL1, RPN1, DTX3L, ALPP, TERF1, ZNF800, SH2B3, RAP1GAP, TUBA1A, CA1, DCAF17, NOP14, AXL, TFCP2L1, GMPR, SFT2D3, GYPA, BRAT1, ZNF154, UPB1, SCAP, NAA38, ANK1, TRPM8, GHRH, NOX4, BUB3, WNK4, MCM5, ADCY7, ABI3, MT1B, AMIGO1, LY75, SLC4A1, SPTB, LIPG, ARNT, TGFB2, JMJD4, PRG2, CHAC2, AMPD3, COL21A1, LVRN, CD109, THBS3, GATA5, CARD9, SLC7A9, SH3TC1, ATP6V1G1, MMACHC, SPIC, GP9, MT1M, ZFAT, SLC15A2, TCP11, ALOX15, SAMHD1, ARHGAP39, CRAMP1, H1-4, LIPA, DAG1, OR5V1, CSF2RB, TLDC2, NBN, PCDHGC4, CEACAM1, ADAMTS1, HBM, CYB561D2, DGKD, SETD1B, SCAND3, FN3K, IQGAP2, SUSD1, ADH1B, GCNT4, MRPL18, WASHC2C, MATCAP1, CNPY2, EXD1, ARK2N, RAB38, PLVAP, TNFRSF13B, OR6N2, TCF23, OVOL1, CST9L, TRIM25, RHAG, MC3R, OR10J1, ZNF366, LIN9, SDCBP2, ABCG8, TRAPPC2L, ZBTB20, LOXL2, TNFRSF13C, CADM1, DCLRE1B, STAB2, LRP5, CKM, COL4A3, ATF6B, ANGPTL8, ZNF440, PYGM, SH2D4A, ARAP2, TCF19, SOD2, FBXL20, LY6G6C, BDH2, RNF123, MROH2A, FOS, NFIC, TBC1D10C, SLC30A10, FOXA3, PCDHGB6, NPC1L1, SYT17, NPC1, ACVR1C, NINL, EIF5B, CARMIL1, SLFN14, CDSN, APOB, G6PC2, CXCR2, RIOK3, EFCC1, SLCO1C1, ENPP2, BCAM, OR10C1, PTPN6, MEPCE, PDE3B, PLA2G12A, SNX17, MEGF6, TOMM40, TNFRSF17, OR10R2, TSC22D4, XBP1, HGS, DISP1, A1CF, CGNL1, APOA5, IL11, PDCD4, TNK1, RHOF, TYK2, ARHGAP25, FAM111A, SLC34A3, RNF186, RTTN, XDH, FGB, PLD1, CCDC124, EIF2AK1, KIF9, CCDC171, B4GALNT3, MICAL1, SLC46A1, ADAM8, NPR3, OR6K2, TRAPPC6A, PFN1, PPP1R37, TNFRSF10B, NR1I3, IKZF2, ALDOB, TRIM10, GATAD2B, MSTN, ANO1, BABAM2, HBB, BAK1, SIGLEC1, SPTA1, SCARF1, MSR1, IL5RA, CDC20, EXOC3L1, C1QTNF8, OR2T12, SYCE3, DCLRE1A, ATG4C, ABCA6, PRRC2A, HNF4A, RASGRP2, CLEC10A, SSH2, SLC39A5, SHBG, DSPP, HEATR6, TSC2, IRF8, LRP1, CEBPE, OR6N1, MAPKAPK3, DPYSL5, CRB3, ECE2, GFPT2, PDX1, BBS5, METRN, ZC3H18, SAG, PFKM, DHCR7, PACC1, LPA, MUTYH, ATP7B, AHI1, DUSP16, APOE, TENT5C, ZPR1, SEC23B, HAL, HGFAC, SLC13A1, CLDN10, GSE1, NEURL2, SNAP29, ADAMTS17, PTPN7, GIPR, BECN1, SIX6, RPS6KB2, CYP2C19, COPZ1, DOK2, MRO, GRK6, SRRM2, SPAG7, ESR1, COLGALT2, NKAPL, DAP, ABCA8, SLC22A5, LACTB, FRMD5, AGER, RORC, H4C13, TMEM256, RRAS, TRIM68, GALNT5, NEURL4, FXYD1, S1PR1, SPP2, IHH, ZKSCAN8, UGGT2, MC4R, ZNF518B, MPND, CETP, POMC, PSMB9, H2AC14, ADAMTS3, DGAT2, EEF1AKMT3, RPL5, MOB3C, TUBB1, SLC6A19, EPO, CD226, KRTCAP3, IGFLR1, RBM14, EIF4E1B, EXOC3L2, PER3, PRELID3B, HSPG2, SOS1, LRRC75B, TF, NKX2-3, CRISPLD1, EGLN2, PLEKHO2, SCARB1, CRP, KLHL41, PSORS1C2, UGT1A6, ABCA1, ALPL, SLCO1B1, SLC22A2, NECTIN2, PLEK, DENND2C, ALDH8A1, LAPTM5, C4A, CPZ, NRBF2, UGT1A7, PPARA, ELN, FERMT3, MPO, GEM, ZNF417, ABHD14A-ACY1, AGPAT4, CKAP2L, DBH, SLC13A5, FBXW9, ELOVL7, SSTR5, CYP24A1, DOCK10, ZCCHC24, TRAPPC13, PRM3
Column: NIHMS1709729-supplement-Supplementary_Tables_1-15.xlsx-Table_14-Unnamed_1
Caption: achieved imputation accuracy (R2) > 0.5 for rare variants down to MAF~0.00005 (Fig. 1a,b, **Supplementary Table 1**)

Genes (11): NPR3, SCMH1, HAPLN3, DISP1, FBN2, ADAMTS6, STC2, PDE5A, ZFAT, FIBIN, IHH
Column: nihms-1709729.nxml--Unnamed_2
Caption: the 28 variants reached nominal significance (P < 0.05) in the replication data set (**Table 1**)  Replication of likely-causal associations between rare coding variants and height.P-values and effect sizes are compared for the 28 height-associated variants that were included in the ExomeChip analysis previously performed by Marouli et al.2 Effect directions replicated for all 28 variants, most of which had not previously reached exome-wide significance. The last column indicates whether any variants in the affected gene had previously reached significance; several implicated genes were novel relative to Marouli et alGeneSCMH1DISP1IHHPDE5ANPR3ADAMTS6FBN2STC2ZFATFIBINHAPLN3

Paper: PMC8349845
